Paper: PMC12013536
Gene lists read by software from the paper's tables and supplementary files (Rummagene). Names were converted to human gene symbols, whatever the organism studied; row order is not kept.

Column: MSC-23-e70103-s001.pdf-4-Search_no
Genes (13): PSMD1, RPS13, RPS15, RPS16, RPS17, RPS18, RPS19, RPS20, RPS21, RPS23, RPS24, RPS25, RPS5
